Source: Rummagene, which extracts columns of genes from supplementary tables. Genes are given as human symbols even where the study used another organism, and not in the table's order.

Genes (1000): PAQR4, CYBB, TRIM8, LBR, PTPRS, DNASE1, IL4R, KCNN3, RASSF3, SELENOT, HMX2, RBBP4, MAP10, LPCAT1, CAMK2B, CYFIP2, LGALS13, HCST, PCDHGA10, DPF1, CD1A, CTRB2, SYVN1, STAMBPL1, TNFRSF17, LRRK1, GNB3, HYPK, CADPS, KMO, RAB35, OR2L8, LDB3, CDC42BPG, FANCA, AKAP11, CAMK1, TAS1R3, SLC16A6, QSOX2, ADAM23, TRIM52, KCNMB3, HEMGN, TSPYL5, ACAP1, PRPSAP2, RAX, GDPD5, VPREB3, ITGAE, NEIL3, HLA-DRA, DNER, TMEM156, EDEM1, CERS4, CNR1, SERF2, XKR6, E2F1, DENND3, TMEM138, SYTL1, WDFY4, BCAT1, HAMP, ZNF185, STK17B, SBF1, DNMT1, MMP7, POLI, NKX6-3, ATP6V1G3, SLCO3A1, F13A1, POU2AF1, FAM43B, LIMD2, TUBB3, HTR3A, MYB, TMSB4X, IKBKE, CTPS2, FGFR1, CCDC126, DNAJB2, RRM2B, LY9, TSSC4, MYH11, P2RY11, KCNMA1, MGME1, ZNF529, NUGGC, ELMO1, DENND2A, PPP1R12C, SFXN2, HELZ, USP13, RIPOR1, TARBP1, PLEKHA2, MS4A7, GNG7, INKA1, IFNLR1, CORO1B, DRD3, TRIM9, TRAF5, CCDC102A, MCAM, ST7L, NUDT17, DUSP2, ATM, KCTD12, STS, GCSAM, IL21R, TSC1, TMPO, SEMA7A, ECEL1, IFI30, MS4A1, DPM2, ZNF782, ABCA7, LILRB1, COL4A3, ZYG11A, KCNK12, FFAR1, MS4A12, GRPR, DRC10, MPP1, SERPINA11, RGS13, SLAMF6, FAM170B, TRABD, SYK, CHMP7, SPI1, HAUS8, MRGPRX4, SMR3B, COMMD8, TUBB2B, ZNF566, NOTCH4, SIGLEC10, CD1C, HLA-DPA1, TMEM129, CLIC4, ALLC, IL1A, PDE4D, LCK, PCDHGA12, FCHSD2, PLD4, P2RX1, QPCT, SLAMF1, RNF144B, AIP, RAPGEF1, ANKLE1, FCRLB, SMKR1, CCDC69, NPY, KRTAP17-1, WNT10A, FCRLA, HBG2, BLNK, MRPL4, TNF, CCDC171, NEUROD1, FBN1, ZNF730, CUL3, TMEM52B, ITGAL, TCL1A, SEC22A, CBFA2T3, CD83, MED12L, CAMK4, MYBL1, DAPP1, CDCA7, EHD3, VPREB1, PIP4K2A, MAP9, MEIS2, COCH, MYEOV, ANKRD30BL, CD79A, NCF2, TLR6, KRTAP9-6, KCTD8, ERAP2, RFC1, NPBWR2, KRTAP29-1, FAM167B, DENND6B, NEUROG2, SORL1, MSI2, PRCP, JAK1, PBK, CSHL1, AP1S3, HLA-DOB, PECAM1, KIF3B, OSBPL9, RGS8, CLIP4, E2F2, CD79B, MTERF4, TRIB2, PCDHGB4, TRIM7, PPP1R17, E2F5, PCDHGA11, CD1D, RAC2, SIM1, CORO1A, PEBP4, NDE1, TMED8, MSGN1, ADCK2, CD74, NEIL1, GSX2, PAK6, A4GALT, EYA3, UBE2E2, CYBA, XYLT1, FAM194C, TMEM243, BUB1B, PRND, XKRX, NUP210, ALPK1, ATP4A, CATSPER2, PCDHGB6, POU3F1, MAG, RMDN1, TRIM41, ST6GALNAC6, PLA1A, CDK5RAP1, AFF3, GPR82, TLR1, STAC3, SSTR2, CLCN4, ANGPTL6, ACKR3, BRI3BP, ASAP3, ZBED2, RASSF2, PPP1R18, UBC, SAMD15, FLRT1, LMO2, SP140, ACY3, MYOT, UGT8, ZNF70, EVC2, DDX41, CPLX3, ZNF382, SLC9A7, TBX10, SOX5, PTPN7, MYBPC2, JAKMIP2, TMEM200C, ALOX5, CNTRL, TRIM43, SET, DMRT1, SLC15A4, MYLK3, MKLN1, MYO1G, ADAM28, PCDHGC4, ITGB2, CNR2, FCER2, RIPOR2, KCNN4, GH1, RECQL5, COL4A4, ITPRIPL1, MAP4K2, TERT, VAV3, ATP6V1E2, CDCA7L, BOLA2, UCP3, TPD52L3, EIF4E1B, MTG1, IMP4, ADPRHL1, PIK3AP1, PRM2, TAPBPL, VNN2, IL2RA, TMEM161A, ADORA2A, TSLIG1, TREML2, HLA-DRB1, CDO1, MYBPHL, PLEKHF2, ATP5ME, GRID1, BTN1A1, AEBP1, CYBC1, RASAL1, RNF121, PLEKHM2, ENDOU, FFAR3, USHBP1, HOPX, DOK3, CAND2, CERS3, PLEK, SHISAL2A, BACH2, DOCK2, VAV1, VASH2, SPO11, BATF, HFM1, SLBP, ARSB, SH3BP5, KLHL14, ASXL1, KRTAP4-6, TACC3, NR3C1, HLA-DQB1, PRDM15, IL12RB1, NACA2, CHL1, CHERP, SH2B2, LYVE1, PCDHGA6, TRAF1, ARL14EPL, SLC5A10, RHOQ, TESPA1, EIF3K, C1D, SCRN1, NTN3, ANKRD33B, C16orf78, ENO4, UPF2, FOXR2, SIAH2, P2RY12, OR2V2, TRIM26, RHOH, RBBP7, TLL2, MYL4, AMFR, TUBA4A, NFKBID, SLC9B2, DMXL1, ISLR2, ORAI2, C1QL3, STAP1, SHISA8, IRS1, PRDM2, PILRA, LRRC4, CCNG2, SOX2, POU4F1, ASB2, LPAR5, LSM10, TMEM235, HTRA4, HSD17B12, MGAT3, CAPN14, HAS1, MTMR1, SARS2, PTPRC, NME6, SERP1, PARM1, ADA, BAIAP3, GRAMD1C, PLXNA4, SNX20, PCDHGB2, SMR3A, PRB2, RBM38, OPRPN, LRRC9, ANKRD7, VMA22, NSG1, SASH3, NPPC, XRRA1, HSH2D, SWAP70, RACK1, LST1, SLC43A1, GPR35, PCDHGA5, KCNQ5, RGS16, PTPRCAP, SP9, TESC, S1PR4, ABR, JCHAIN, OR2A4, MND1, SLC6A6, SLC16A14, PKD2L2, FAM111B, GALNT14, ZEB1, SNX5, DNAJB13, TCF3, PDGFD, LHX3, IFT122, BMX, FYTTD1, ARHGAP11A, NCOA3, ISL2, FAU, REEP5, SEC11C, TENM4, KREMEN2, EEIG2, CLEC17A, UCHL1, SIX1, HORMAD2, EMB, SRMS, HMCES, ST3GAL2, TMOD2, OLR1, RHEX, CD53, NTF3, PPP6R1, EVC, TNFRSF8, MCCC1, DEF8, GPR15LG, TFEC, FBXO41, KYNU, HRG, HSPBP1, CD22, NIPA2, DPP7, LYSMD2, HAUS5, GAPT, KANK2, C22orf15, GPR31, MDM4, PCDHGA3, MYL2, RCSD1, CMTM3, CD19, IKZF3, SLC15A3, TNFSF9, CR1, ARID5B, TMC6, ZNF215, CFAP73, KCNK13, CXCR4, HLA-DRB5, CD180, ITGA4, IGLL5, GABARAPL2, PAX5, ASB13, ALPL, LSM14A, IRX6, GLRA3, PRKCB, FCRL3, LHFPL2, SHISA3, IPO5, NIPSNAP3B, FAM43A, LGR6, GFI1, PANK1, MEF2B, CXXC5, CALCB, CSK, BRD4, CLPSL2, TYROBP, BTLA, FCMR, BCL11A, S1PR2, MSH6, FCHO1, CTCF, DERL3, PIK3C2B, TRPV3, TAL2, C20orf203, BCAS4, SAP30BP, F9, LRP2, GFI1B, GOLGA6L1, LOC728743, MS4A14, OR2L13, COXFA4L2, CD37, MBD2, LKAAEAR1, CCDC167, LAMP3, BICDL1, MZB1, CD1B, GDI2, TBXT, KRTAP4-5, PCDHGB5, COMMD7, LRRK2, ANKRD13A, BEND4, ELK3, IL10, SH2B3, TLK2, LRRC32, RAPGEF5, TRIM55, NCF4, CEP128, SHCBP1, RPGRIP1, SH2D3C, APBB1IP, MYL5, ZPBP, TP63, CCDC141, ALKBH8, SLC44A2, BLK, USF1, IL4, RABGAP1L, IQSEC1, SLC16A4, C19orf84, TMEM130, LYN, FEZ1, ELL3, ZHX2, OR9A2, SPIB, KRTAP4-9, C15orf62, FGD2, ZDHHC21, TP73, FAM78A, TCERG1L, ZNF101, SLC2A5, NEK6, CENPC, TCEA1, GOLGA8N, IL22RA2, PGAM2, PCDHGA8, EEIG1, PCDHGA1, SP110, LRRC34, TCL1B, PROB1, PPP1R3G, MS4A15, LTB, PPAN, LOXL2, FCRL5, EBI3, CYS1, OMG, SYNE1, PADI2, PCDHGB3, TMEM131L, P2RX5, NADK, LRP8, ZFP82, MBNL1, USP6NL, NCR3, PLCL2, RFTN1, FNDC1, ARL3, ZNF516, CYTH4, ADGRG5, ADAM19, PCDHGB7, COL9A2, TSPOAP1, SCIMP, ALDH5A1, TMEM154, TAS2R39, CIITA, ELP3, OTULIN, NDC1, TIMD4, LYPLAL1, SIRPB1, PARP1, PLCG2, BPTF, B3GNT7, PSMG4, SMARCA4, UHRF2, RMI2, RBM44, ADORA3, NDRG4, ATP13A1, KRTAP4-12, BMP7, CLINT1, MCIDAS, RASGRF1, ATP2A3, TSPAN33, FCRL2, TOR3A, LSP1, SPDYE1, EVI2A, SUSD3, TAAR1, SUSD5, MPEG1, ARFIP1, GPLD1, NFATC1, MAST3, FGL2, BCL7A, CD48, PDE6B, HLA-DOA, RAD51AP1, TLR10, TMT1A, CLEC2D, GM2A, EPS15, UBE2G1, TMEM163, CARD11, PXK, GIT2, ENTPD4, DLK1, SNCB, LTA, NCF1, ZNF608, GPR137B, HERPUD1, GRK3, CCDC106, FNDC11, NUP93, NMU, KCNJ11, PHF19, LAPTM5, ACTN2, RELT, NUDT2, ABI3, IZUMO4, BRSK1, TPCN1, ARHGAP24, KIF24, GYPC, IL17C, ARHGEF1, MDFIC, GNGT2, HLA-DPB1, KLHL6, PTPN22, SPEN, WRAP73, FCRL4, ZC3H12D, CCM2, MYBL2, TLR9, LRCH3, UBXN11, MATN1, NAPSA, C10orf67, CGA, NINJ2, PCDHGB1, RUNX1, ITGB7, N4BP3, INA, ZPBP2, PPP1R16B, DGKG, SNX22, CR2, PTPN18, CEP135, ZEB2, SPNS3, EBF1, QTRT2, SERPINA9, CSF2RB, KCNC3, TIFA, NDUFB7, MAP4K1, HRK, WDR86, NPAT, HLA-DQA1, NCKAP1L, FGR, KRTAP16-1, EVI2B, NR1H2, GAP43, NUBPL, ADAM17, PIK3CD, CORIN, KRTAP4-11, GRIN2A, DCK, PPAN-P2RY11, PM20D2, AFF2, SMIM20, ABCA1, IL19, ZNF804A, MIXL1, SEL1L3, SLC32A1, ARHGAP22, BIK, TNFSF8, MTMR12, SLCO5A1, CD40, TMC8, SELENOO, TBC1D22A, MOB1A, SCP2D1, ST6GALNAC4, ELOA2, SLC8A3, PCDHGA2, FOXE1, FCN1, IGF2BP3, CCL17, GPR152, MCTP2, SLC6A16, PCDHGA4, MARF1, LAT2, PPM1E, UBE2J1, CDK5R1, UCP2, FCRL1, CYB561A3, CENPM, NEDD9, FCN2, FNBP1, ITPKB, DNTT, MC1R, ZNF732, RNF19A, RGS19, MCOLN2, UMODL1, TBX21, IL40, CORO2B, BCL2A1, IL12B, TNFRSF13C, OGG1, WDPCP, PIK3CG, SPCS2, ST8SIA4, EGR4, TIAM1, CBS, CTSS, KLHL5, LYL1, MFNG, SLX4, RBM6, MEN1, LONRF1, PCDHGC5, DNAJC10, OPRL1, CTTN, NTNG1, MAML3, PRM1, ILDR1, CFAP97, GPR18, SAA4, LTBP1, ODF1, RAB30, CNKSR2, MTMR14, AICDA, TMEM132A, SCARB1, PALD1, SELPLG, IRF8, PNPLA1, KCNH3, CACNA2D3, ADAM29, KLHL29, CILP2, PRKD3, BRWD1, MOB3A, CD27, ARHGDIB, GTF2I, NLRC3, C19orf81, CD80, CD38, KRTAP9-7, SERINC4, CD86, GRN, TOX, CAMP, SYCP3, COL19A1, PARP15, FERRY3, HDAC7, OXTR, PVRIG, DTX1, GGA2, ST8SIA5, GJB7, IKZF1, CXCR5, HLA-DMB, CLMB, CAPN10, GPR88, INPP5D, GPAM, CD52, ISG20, ANKRD34B, CEACAM3, LY86
Column: 41588_2026_2755_MOESM6_ESM.xlsx-top1k_proteinCoding_gene-Topic10_Gene

Genes (1000): FKBP2, CDR2L, AGAP3, ENTPD4, ZDHHC14, ARID2, TBCD, ZFYVE9, POU3F1, PBX2, SLC35G6, NFKB2, HIVEP2, LMO4, SGPL1, EFHD2, AP5B1, MRPS6, YY1, CSNK2A2, KISS1R, PPP1R26, BLOC1S4, GIT1, SAMD4A, ZNF398, NAGLU, SEMA4A, CRIP2, BCL2L11, TCEAL3, AHDC1, PHF1, KRABD3, NELFB, CAMSAP2, TMEM42, PHLPP1, SNAP29, MAPKAPK2, TPM2, BRF1, SLC35B2, NHSL1, PLD2, ASXL1, KLHL23, MDGA1, SPIN1, GRM6, HSF1, MXRA7, LRCH3, N4BP2, TULP2, EIF1, RSPH9, PIM3, USP39, PRRT2, ABL2, VPS16, VAMP3, TMEM234, CD81, HIVEP1, ZFP36L1, TMEM121, LRP4, BSN, FAM120B, PLCG1, MBD6, MYO5A, FOSB, CYP2U1, TMEM256, RUFY3, DYRK2, TUT4, SDHA, HES6, TECR, RUFY1, KMT2C, NOL4L, DIPK2A, PATZ1, ZNF655, PABPC1, TMEM203, LIMS1, MRPS34, ACSL1, CHD3, CIMIP2A, BRD4, TAF8, SLC2A4RG, TBC1D10B, IFI27L2, PLEKHO2, LHPP, CDKN1C, ZNF496, MISP3, ANKRD13B, ZSWIM6, TENT4A, FTL, VASP, PNCK, NYAP1, HLA-E, ZBTB46, PRXL2C, PEX5, ATP1A1, GPAA1, ARL2, KLHL17, KIAA1191, NOP14, HOMER1, TFEB, CBARP, PTPN11, SAMD11, SUDS3, BRD10, MYH10, ZNF639, C2orf68, INCA1, CAMTA1, JUND, TIGD5, FAM186B, PLEKHH3, PRKD3, ZBTB12, DNMT3A, PUS7, CBX3, EML2, GALNT10, CIB2, POLD4, FLOT2, MSRA, VDAC1, JAZF1, WNT11, NR2F1, ING2, CDK5, NDST1, MEPCE, NOTUM, UBR7, TRADD, ZBTB7B, ARL8A, EHMT2, LOXL3, PHF2, HERC5, SUMO3, ZNF879, SLC2A6, ALOXE3, FOXO6, DNMT3B, MTCL1, LONRF1, TRPT1, CD63, MLLT6, KLF2, WNT1, RPL6, PRRC2B, TMEM88, VAV2, THAP4, LARGE2, FKBP4, MPDU1, BMP1, GNL1, NFIL3, HES7, PUSL1, NAA38, LZTS3, NSD3, PITX3, LUC7L, SLC6A8, NEMP1, MAP7D1, TCEA1, PDS5B, SPATS1, MECR, TPPP2, POLR2A, CHD6, ATXN7, INKA1, IER2, KIAA1549, GDPD5, ZCCHC2, RING1, CLCN2, PTPRU, RAB11FIP3, RNF144A, METTL21A, HRAS, FASTK, GEMIN6, FUS, HNRNPDL, CCSAP, PRKAG2, NRIP3, GDF11, ARFGEF1, DDHD1, LMNA, IMPDH1, TZMP1, MAFA, PRDX2, SEMA4C, IDH3A, CXXC5, NFATC1, APTX, ROCK2, CCAR2, CDK4, MAPK11, CLK2, ADO, VAMP2, ZFYVE28, FBXO36, DNAAF2, HEY1, D2HGDH, GRHL1, INPP5E, ZNF641, HAUS4, B3GNT4, TET3, SLC20A2, GABBR1, BRSK2, TRAF3, FOSL1, MSANTD3, FOS, TRAPPC3, CD83, TGFB1, ZCWPW1, UTRN, ZNF713, PSMA7, STUB1, RAPGEF2, MDK, CACNA1G, FGF8, ARID1B, RANBP9, PPP1R14B, NAP1L1, DONSON, CD68, CLCF1, EGR1, SLC5A3, ACVR2A, ZBTB10, NUDT22, ATG4B, RUFY2, JADE2, CDH23, PPP1R35, ICAM5, MARCKSL1, CLDN6, BCL7C, RNF4, GNB2, MLST8, NHERF2, PLEKHG2, LRRC14, GPRIN1, RNF157, LCOR, ABHD14A-ACY1, HCN3, CBX2, PWWP2B, SGMS1, UBL4A, PPM1M, KAT6B, NDRG2, FBXL13, ERCC1, RREB1, LRRC24, IFT140, MLF2, FANCE, CRTC3, RECQL4, BAHD1, SOX8, IGF1R, LIX1L, TPI1, DCTD, ZBTB21, PTMS, FGFRL1, PCBP4, BAZ1A, PHPT1, NDOR1, TMEM263, C19orf67, B3GNT2, NCK2, SLC29A1, KIF1C, CCDC120, HLA-B, BTBD6, AGRN, POLG2, MTA2, AHNAK2, TMEM151B, RNF187, EPN2, GADD45B, ZC3H8, ARF5, C8orf82, ARID3A, TONSL, RASSF1, LYSET, YIPF4, SPTBN2, PANO1, ADARB1, FAM234A, NFE2L3, CUX1, TMEM253, EGR3, SIK3, LSS, BCKDHA, NPTXR, FBXO44, STX2, LDB1, BRI3BP, DDX3X, PELI2, PRR3, ARL10, KCNH2, TEDC1, ZFPM1, PRPS2, ANKRD6, ZBTB4, NDUFS6, DPY19L1, USP46, MLLT10, UBE2Q2, ANP32A, LRRC56, LSM2, MIDN, TEAD3, R3HDM4, B3GLCT, ADAMTS7, PXMP2, COMMD3-BMI1, STX10, ATXN2L, ATG101, RTN2, DBN1, FAM89B, GPR176, CHTF8, SPTSSA, RND2, POU6F1, RELA, NRM, SCD, NKD1, TMEM223, PRKCG, GALNT7, MORF4L1, PHF13, NT5M, JARID2, RGS12, NETO2, ZNF425, BRD3, ATAD3A, TLX2, RICTOR, DTNBP1, DTNB, CCDC106, COQ10A, SH2B2, DNAJA1, CCNE2, PSMG2, CDC20B, CRAMP1, MSANTD2, TESK1, ANP32B, SRD5A3, STMN1, PACSIN3, ANKRD28, SNAI1, ASB1, GALK1, BTG2, TGIF2-RAB5IF, TPPP, TSPAN4, PIEZO1, KCNC4, CCNI, RASGRP2, DVL2, MXI1, ARMC6, CASKIN1, PURA, KMT2A, FAM89A, CARS2, MAPK12, DNAJC22, ERC1, HOOK2, MRPL36, EBF4, PAIP1, SPESP1, CCNO, TBC1D24, KLF10, FLNA, SOCS1, TP53BP2, KLHL21, MELTF, TYMP, JMJD6, SOCS3, BAIAP2, DLL4, ZNF467, CAMK1D, ARHGAP12, ZDHHC2, SETD2, UBTF, PCID2, HELZ, MAPT, HIC1, SLC16A11, DALRD3, HSPB1, HSPA8, CIRBP, CDKN2A, GRK4, LMBR1, BRD2, NFKBIE, ENOPH1, AGO2, KDM6B, TFAP4, CPEB2, GNB1, PLA2G6, NCOA2, KCNN1, ZNF592, IGFBP6, MAN1C1, GFOD1, FOXO1, BHLHA9, TUBB4B, THAP3, CSNK1E, DDIT3, SIMC1, SFXN4, PNMA1, TRAK1, C9orf40, SUGP2, KLHL2, NCOR2, EEF1A2, BMPR2, BBC3, UBR3, ARVCF, TSPAN9, ATXN7L3, GSK3A, NANOS1, PRCC, CHD7, MYO1C, CAMTA2, ACTR3B, HS6ST1, MAFG, MAP3K1, ITPKA, PBX3, MICALL1, SEPHS1, CLOCK, CTBP1, CCDC85B, GARIN4, BMI1, ABI2, ZBTB42, ZNF48, FOXP4, FADS2, PACS2, MAT2A, TBC1D16, MOAP1, PPP1R13B, FIBP, RIMKLA, PSD, SLC25A29, KIF13B, PCGF5, SAMD1, UBTD2, NSD2, PRKCE, NIN, BCL6, TLE4, LRRC23, RAD52, UAP1L1, TRAPPC10, METRNL, PHF10, FBXL8, CCDC24, STXBP1, KLHL5, SPIRE1, GPR153, CCDC40, SOBP, TANGO2, ZBTB44, EIF3I, NEU1, MYADM, UPP2, PPM1N, FBXL15, CDK2AP1, IQCN, GTF3C4, BRAF, MAFF, PLK3, AMDHD2, RAI1, CSPG5, TSNARE1, SLC30A4, TGFBRAP1, NT5C3B, SLC2A13, ARHGEF40, JUNB, BEND3, RELT, GLIS2, ADRA2B, LHX4, COL11A2, SKI, EZH2, RNPEP, CLBA1, PKN3, TRIO, MFSD11, KCNMB4, B4GALT2, MRGBP, DRC4, GGPS1, FOXO3, KDM5B, NR4A1, CHRNB1, ELF2, ARSB, JUN, ACVR1, COXFA4L2, FOXP1, PCOLCE, PLXND1, ABCA3, EHBP1L1, HMGA1, ASTL, NDUFAF6, CTF1, EGR2, CEP19, PRKAA1, TNKS2, SMIM19, BATF3, MEX3B, FAM43A, EIF4A1, PIGZ, HNRNPA2B1, EPOP, MGA, CFAP97, SHB, REST, CALML4, LETM1, SOCS2, ZBTB7A, MAFK, POLR2H, PLSCR3, PPARA, RCC2, PAQR4, MFHAS1, ATP6V0C, NICOL1, NCOA1, ANKRD34A, PCGF1, C1QL4, IER5L, TP73, CKB, NFIC, MERTK, KCNK4, TMEM170B, MRPS2, NR4A3, SLC39A7, HSP90AB1, ZBTB17, MEGF6, PACS1, HSD17B8, TAPBP, PHC1, PBRM1, C2, NOC4L, MTURN, METTL23, DNAJC4, PIP5KL1, FADS3, SBF2, TMEM158, CCDC78, IDUA, PTPRJ, RXRB, TMEM91, VEGFA, CYP46A1, CALM1, BTBD19, SLC45A4, ZMIZ1, FOXJ2, RNF213, MAP3K10, KREMEN2, HSPA1L, FSCN1, SLC41A1, PXDC1, FOXC1, SQSTM1, TBL1XR1, SLC16A3, GPR3, ICAM4, DOCK9, INTS15, ZMAT3, STPG3, ZDHHC23, ADCY3, BNIP3, CUL1, SGSM2, SPRED2, MUS81, ETNK2, RGL2, MEX3A, CCNG2, PAOX, KLHDC1, NDUFB10, TGIF2, NPM3, CHRD, RHOQ, ACVR2B, DPP7, ATXN2, GLRX3, ITPK1, APLP1, COMMD3, PAFAH1B1, PRSS27, GCLC, NR3C2, OCA2, MAP6D1, SS18L1, CHST14, RABEP1, GSE1, BAG3, CUL4A, PTMA, KLF16, SPTB, SKIDA1, MAPK9, OGFR, MPC1, PPP1R15A, CCND3, CEBPB, GAS1, HEY2, FANCC, PLCD1, MGAT4B, RNASEH2A, PLEC, KLF13, TPRN, HSPA1A, BOP1, FGFR3, DCUN1D4, ARIH2, SLC38A2, ZNF783, CLIP1, PAXIP1, MCL1, UQCC5, NPHS1, PITPNM1, GPR137C, ASPSCR1, HSF4, CDK17, ADAMTSL4, CABP1, DCAF5, DGKQ, NAAA, AKT1, UBE2S, CHD4, FBXO2, AJUBA, BBX, MKNK2, GLIPR2, MRTFB, ZP3, DDX31, ANKH, PKD2, ZDHHC8, ARHGEF17, LPGAT1, RABIF, KIF17, CELF5, MSI2, CAMSAP1, LMF1, TSR1, POLE, AGO3, ZFP36, CBX4, ZNF423, SLC25A22, POLR2L, ATXN1, VEGFB, ING5, SAP30, BCORL1, CHCHD6, CCDC127, SOX12, PFN4, AKIP1, JADE1, ACTB, SRSF2, PHF23, ADGRB2, ECPAS, POLE2, RCBTB1, AKAP7, NAB2, BMP8A, NXN, PPP4R1, GPR135, NANOS3, SNX25, ROM1, TMEM150A, C17orf58, CACNB1, NME3, ADM2, DNAJB6, TMEM225B, NELFA, METRN, TRIM44, TNS2, EME2, NTN3, MYL11, FHOD1, THOC7, TP53INP2, RAB23, KLF15, ARMC10, EIF4A3, SCMH1, SKIL, HIPK2, LZTS2, L3MBTL3, RTN4RL2, HLA-DMA, GLI1, CRIP1, PPP1R18, AVEN, ABHD14A, CDKN1A, NFKBIA, ERBIN, PCGF6, RAB15, HAGHL, PHLDB1, EML3, CTIF, ST3GAL5, MLH3, GPC1, PLD6, USP13, PELI3, ADM, SMIM1, NLGN2, MSL1, MRPL11, DBNDD1, MESP1, LETM2, TPTEP2-CSNK1E, DUSP8, KCMF1, CTDSP1, TAPT1, EIF4EBP1, GPR161, HSPA1B, ARPC1B, FAM221B, CDK6, ERF, ZBED8L, C1orf198, CNIH2, SAC3D1, SRSF7, HDAC10, RILPL1, RNF227, SMS, PCED1A, ATP6V1E2, ATP5F1D, FBXL17, TTL, DLX2, NDUFAF3, KLHL8, ACHE, TUBGCP6, BTBD2, IRF1, WDCP, DUSP1, ZCCHC24, RCOR1, SCO2, WRAP73, CAMK2N2, REV3L, NECTIN1, PLCB3, HECA, SIN3A, RCOR2, DNAJB14, DYNC1LI1, CFAP99, DGAT1, VAT1, ZNF316, CD151, PDE4C, TSC22D2, FBXO6, DDN, NXPH4, TMUB1
Column: 41588_2026_2755_MOESM6_ESM.xlsx-top1k_proteinCoding_gene-Topic11_Gene

Genes (1000): MAGI1, TSPAN1, ST6GAL1, MPZL2, SHC1, CDC42BPB, VEGFC, TLR4, SPNS2, PELO, MT2A, VWF, SIGLEC9, CAV1, ZNF750, ABLIM1, CCDC91, ANKRD33, ZNF512B, ANGPTL2, ARHGEF15, HYAL1, RFLNA, OR6Q1, PDLIM4, LY96, TRIML1, COL4A1, CAMKK1, CRBN, CNTLN, ADAMTS4, PSMA6, LARP6, ABCC2, CLIC2, NUP188, SLC43A3, ITPRIP, HS3ST3B1, DNAAF3, PALMD, HOXA2, MSRB3, ADAMTS10, SFTPB, FZD4, BDKRB2, ACKR5, KCTD15, TSPYL5, DCLK2, SERTAD4, PRCD, METTL2B, HOXA1, PTPRG, RNF220, ELN, DEPP1, OAZ3, CIMIP6, ETV4, DCHS1, STK32B, SORBS2, MAMSTR, MMRN2, PCGF2, TXNIP, EBF1, TSHZ3, XAF1, RGS7BP, HPN, PITPNC1, GM2A, TEX264, IZUMO1, TRIB1, SLCO2A1, RBMS2, HSPB8, CP, GLI3, DUSP5, HHEX, PODXL, PHKA1, SYDE1, TMTC1, ADM5, PLA1A, ANKRD1, CALHM2, CTTNBP2NL, PIK3R3, GIMAP4, TSPAN18, ZNF273, ADAD2, SCARF1, RBP5, CCDC180, HILPDA, MSX1, AVPR2, IL1R1, YBX3, NDRG1, CDC42EP2, ASAP1, ART4, ANGPTL8, DPEP3, MFNG, PROSER2, BCL6B, PRDM1, FAM110D, LPIN2, FCN3, ANXA2R, BCAM, EGFL8, NKD2, BACE2, FAAP20, DISC1, SLC27A3, MYO1C, TNFRSF6B, ABHD16B, KLF4, SERPINH1, CLEC1A, CARD10, FLT4, PKD1L1, DYSF, GABRR2, OPA3, CD320, MEIS2, CASKIN2, RHOJ, MORF4L1, LOX, SPRY4, KLF7, RUNX1T1, CACHD1, CCDC149, MYO5C, PEAR1, ARHGEF17, FBLN2, EMP2, FAP, S100A4, ZNF415, CHSY3, CAVIN2, HFM1, TMEM47, ZNF135, PLAT, SOX18, PLS3, EPHB4, THSD7A, MICU3, IFI16, RAI2, ARMS2, C6orf15, BOK, NECTIN2, HIF3A, COL4A2, GRAMD1A, EPHX4, ZNF503, NFAM1, CCL16, CORT, ITPRIPL2, KCNE4, NPDC1, TCIM, C14orf132, POMP, SERPINF2, IFI44L, COX7A1, ZSCAN1, SMOX, KRT222, LUZP1, FXYD6, CA4, FAM13C, ZIM2, TERF2, KL, GIMAP7, GJC2, CDC42EP1, DNAI1, LCK, SPRY2, RHOU, BCAR1, PTPRB, ETFBKMT, VAV3, ITIH6, SNTG2, ZNF366, NOP53, NFIB, CD40, LRRC17, FAM167B, SAPCD1, DKKL1, SERPING1, CALHM5, PTAFR, NPR1, AKTIP, FURIN, SELP, ADAMTSL2, ST3GAL4, RNF14, C20orf204, ITGA1, PROCR, MYOZ3, HOXD3, OR4C3, MERTK, PXDC1, PKN3, DUXA, ZIM3, LYST, STOM, HOXB2, TMC1, AMOTL2, GPER1, OR9Q1, NKX2-3, COL15A1, PDGFB, FLRT2, NID1, ZNF608, FLT1, TNS2, TOPAZ1, SPAAR, IGFBP3, NPS, ABI3, CYBRD1, KCNMB3, DUSP23, SPTBN5, OR52H1, C1QTNF3, IFITM1, NUDCD1, OLFM1, KIF25, MEOX1, LRP6, SNED1, ZNF471, CEP68, ST8SIA4, DZIP1L, PLEKHF1, CYREN, ZSCAN10, FGF21, PALD1, DPP8, PHKG1, EHD2, ZNF257, SLC25A26, TNRC18, POLR2L, VCX3B, C8orf33, CNTNAP3B, RASAL2, RND1, MPPED2, CDSN, CYYR1, DUS2, FAM171B, GAS2L1, BAIAP2, MPDZ, CABP4, NHERF2, GIMAP1-GIMAP5, MADCAM1, SMAD9, KCNT2, TECPR1, NPR3, PECAM1, SERPINE1, SPATA12, CNN3, FSCN1, TIE1, CST3, DDX23, RAI14, JAM3, CADPS2, C2CD2, DLL4, LDOC1, SLC12A7, JAM2, FGF16, HIBCH, TINAGL1, PRMT8, APCDD1, TSEN54, ITGA9, MEIS1, CABCOCO1, ACE, FGD5, TBKBP1, HOXD9, ADIRF, PCDH19, SLC22A10, MRPL9, CPNE5, GATA2, BMP10, MAGI2, NPEPL1, RNF181, RASSF9, FLI1, LEFTY2, PTMS, KANK3, TMC7, ZNF154, FSTL1, TRAF3IP2, ABCC12, TLE6, TMEM273, BTBD3, GIMAP6, SLC48A1, TSC2, TEAD4, ADAMTS1, GIMD1, HEG1, TPO, SLC22A24, PEF1, TFPI2, THBD, PRR29, TCF7L1, LMCD1, PGM5, QRICH2, CYB561, MEDAG, GPR52, RIMKLB, TMEM44, ZNF462, CALCRL, APLNR, LRMDA, PHLDB1, NOVA2, FLNC, WTIP, WBP2, RTL8B, EPB41L4A, GPIHBP1, CFAP161, RP1L1, ARAP3, SKIDA1, AQP1, FZD6, NQO1, SPATA31A3, DPYSL3, A2M, RASGRF2, HOXD8, ZNF534, GRB10, C1QTNF5, CAVIN3, RNF217, TEK, ZNF730, ARMCX1, PSORS1C1, RBP1, SEMA3F, FUT1, PLVAP, PVR, TSPAN11, HSPA12B, BAG3, BMPR2, ADGRF5, RAMP2, SPHK1, SRP14, OCIAD1, SAMD9L, KCNN2, IFI44, ACR, CAVIN1, DIPK1B, NR2F2, FAM241A, NEDD4, CIMIP2B, ALDH4A1, PCDH17, HLA-DPA1, GPR45, SH3BP4, MYCT1, ALG1L2, ZNF467, CXCL8, EML1, LCNL1, SNX9, ETV1, CETP, DOC2B, SLC2A3, SLC2A9, PCDHGC3, LAMB2, TRIB2, WASF3, MAP10, ZNF22, CNRIP1, FES, HSPA1L, NOSTRIN, C11orf96, KCNN3, SLC10A6, ANKRD35, VN1R4, VWA1, AFAP1L1, ECSCR, PREX2, TDRP, SEMA6B, GSDMC, PEG3, TAF15, PCDH12, BDKRB1, HOXB3, ARC, BST2, GNG11, PDK4, PCDH10, ZNF99, GJA5, CPT1C, SYNE1, SYNPO, CHST3, CIMAP1D, NFATC2, RBPMS, FERMT2, LAYN, HLX, GALNT15, SH3RF3, LDB2, IL6, SHISA2, PLCB4, HES1, GPR4, DIPK2B, C8orf74, LHX6, VAMP5, CCDC188, CASP12, STON1, SFT2D2, ETS1, PPFIBP1, SLC13A4, PRDM5, FATE1, HTRA1, PDGFD, MAP3K11, RFPL4B, IGFBP7, LDLR, SH2B3, CYP26B1, HS3ST3A1, DHRS7B, PLSCR1, TM4SF18, GJC3, MALL, CCM2L, PSMB3, EGFL7, GPR146, KRT24, CD79B, MGP, INMT, LYL1, BRI3, ADAM15, CHST15, ENPP2, OAF, WWC2, LIMK2, PPP1R16B, ACKR1, WDR13, MTHFD2L, SIPA1L2, LNX1, INHBB, TAOK2, TBXA2R, TIMP3, TMEM94, PALM, SPACA6, PTPN14, MB, NTHL1, EVA1C, DENND3, RCAN2, HMCN1, APBB2, KIF26A, CDH5, HYAL2, PPDPFL, PCNX3, HSPA1A, EPHX1, FILIP1, PPP1R2, TNFRSF1A, ARID5A, CHN1, ACVRL1, NIPAL2, ZSWIM2, CD109, SHANK3, SHB, ALS2CL, TYK2, LTF, RAMP3, LIMS2, DOCK6, NUTM2D, EBF3, MMP16, SMIM10, CEP112, RAB37, IGSF11, ANKRD50, PTGDS, TNFRSF4, LAMA5, LIMCH1, HAPLN3, MYRIP, CX3CL1, IFI27, HOXB5, TMEM278, LRRTM2, ZNF347, TMEM204, RNF122, INPP1, RNASE1, LCA5, FAM124B, ABCB1, ZBTB16, C8orf48, ABCC4, SPRED1, ROBO4, ZNF521, CADM1, ARHGAP20, FAM171A1, NOTCH4, TAL1, IFITM3, CSRP2, NRP2, GIMAP8, PHYHD1, DOK5, GIMAP1, GJA1, KCTD12, RALB, SELE, MGAT1, RAET1E, ZNF251, ICAM4, PICALM, AADACL4, CLSTN3, ATP11A, MYCN, MGAT3, SOWAHC, TANC1, TCEA2, IDO2, NUAK1, STRA6, ZFP82, FAM20A, S1PR1, TDRD10, BABAM1, RAB32, KLF8, SLFN12, RPA4, TNFAIP2, ICAM1, CRIP2, LRIG3, LRCH2, DNMBP, F2RL3, ZNF454, NRP1, ELMO1, SSBP4, NUCLEOLIN, STOX2, ELK3, CYP7A1, GYPC, A4GALT, STAB1, ABLIM3, FOLH1, ENY2, IFIT3, IFT20, SPATA6, PLXND1, TIPE1, ZNF418, COL18A1, ID3, KLF11, CFI, MAP1S, SOCS3, PRG2, FAM124A, SV2B, UNC13A, SEMA6C, TCF15, ABCA4, RFTN2, THSD1, CARD18, RPS28, ZNF492, PABPC4L, UPP1, EXOC3L2, MUC22, GNA14, IFFO1, BPIFA1, PRX, DHH, BAALC, SNAI2, TRIL, JAG1, FAM120B, PREX1, SNCG, CCL14, ADAMTS9, NOS3, C3orf80, SPINK5, TMEM181, ZNF792, F8A2, RBMS1, GNGT2, TOP2A, EFCC1, IFNL2, ESAM, N4BP1, ICAM2, SEMA4C, DAB2IP, GPR17, ATOH8, KLF2, C9, ZNF667, MVB12A, FGR, SH2D4B, GGCT, ZNF626, CHST1, PRXL2A, IFITM2, PTPRM, VRTN, FAT4, DAO, ABCD4, ZNF423, KLK10, TRAPPC2B, TSPAN4, NRARP, PPP1R18, FBXL7, ZNF436, NDUFA7, SH3TC2, INKA1, SELENON, TMEM235, RASIP1, TNFAIP1, FXYD6-FXYD2, LGMN, ISLR, NOD1, ZNF547, MGST2, CCL2, FJX1, MECOM, SHE, KCNJ15, TNFRSF10D, CKS1B, LRRC32, RASGRP3, WDR25, PDE4D, HOXB4, SCN4A, RBP7, GPX3, GIMAP5, THSD7B, KDR, SOX17, PPIC, H6PD, SBK3, LAMC1, SPARCL1, ADCY4, HSPG2, TMEM17, CRMP1, CSGALNACT1, GALNT18, ATN1, PXN, TRIM47, C11orf91, ZNF420, IL36R, LCN6, ZDHHC15, ENG, ALPK3, SFMBT2, AHNAK2, CSF3, PGS1, GNB4, TEAD2, FAM219A, L1CAM, ANGPT2, MAP1B, SSTR4, MYOC, SHISA5, MOB2, NFATC1, IL33, HMCN2, IGSF9B, LIPE, ZBTB46, APOL1, MIEF1, ZNF716, BTNL9, SULT1C4, FKBP9, NES, APOA1, SLC51B, PLSCR4, ARHGEF10, ANKRD65, COLGALT1, LCN10, GHR, CCDC69, TACSTD2, TUSC2, GLIS2, GPRC5B, CRHR2, SLC12A9, LHFPL6, DDAH1, BHLHE40, CLEC14A, ST6GALNAC3, LAMA4, STOML1, GPR152, SLC35G2, VASH1, RBMS3, VN1R2, NRG2, RFX8, TACC1, GDF3, AQP7, SPARC, STON1-GTF2A1L, ENC1, MCAM, PLIN5, CIMIP7, LRG1, C4orf51, TUBA1C, SULF2, ADAMTS7, C1QTNF9, FBXW10B, TMEM140, PML, PLEKHO2, SPTBN1, MN1, GULP1, TM4SF1, PRTG, CASZ1, CDH23, FOXF1, TUBB6, ADGRL4, GNG12, ZNF835, ITGA5, CSF2RB, ZNF727, MIPOL1, QKI, CLDN5, GNA13, LDLRAD2, CD93, CD34, SNCAIP, BIN3, CNKSR3, TMEM255B, TAF13, HHIPL1, SSH1, RIPK3, PDLIM3, NRN1, TMEM233, MLLT10, EMP1, LY6E, CPNE8, C2CD4B, PXDN, GSG1, EXOC6, LIFR, RUSC2, CLDN15, STC1, JAK3, PRICKLE4, ADORA2A, DOCK1, SEMA6A, HOXA5, TM6SF1, FBN1, OSMR, NDUFS2, STC2, SMIM17, ZNF578, CCDC9B, ICAM5, NLRP1, TAF1C, ZSCAN4, FUT7, RCN3, LAMB1, ARHGAP31, HDGFL3, TNXB, KITLG, TLL1, MEX3B, RFPL3, ASB11, RP1, SOX13, FAM107A, TEX36, KIF19, ZNF677, LRRC49, BAHCC1, TRIM66, ASB18, TBX3, TAS2R5, HRCT1, GABRD
Column: 41588_2026_2755_MOESM6_ESM.xlsx-top1k_proteinCoding_gene-Topic12_Gene

Paper: PMC13649587 (part 4 of 16)
